Paper: PMC7802351
Gene lists read by software from the paper's tables and supplementary files (Rummagene). Names were converted to human gene symbols, whatever the organism studied; row order is not kept.

Column: 13008_2020_69_MOESM4_ESM.docx-0-Gene_Symbol
Caption: the DE lncRNAs and mRNAs in our microarray data (Fig. 2a, b). In total, 1**4**  Additional file 4: Table S4. Differentially expressed mRNAs between proliferating and involuting infantile hemangioma
Genes (372): MAGED2 CCDC141 ZC3H6 OSGIN2 SLC38A11 CHRM4 PAIP2B FXR1 MSN H3C12 COX20 SNX16 NDUFAF1 MRPS30 MLF1 TMEM38B MAMDC2 GCFC2 RRM2B NDUFS4 TAP1 USP15 BAG2 EMB VASP EEA1 TAPT1 MRS2 APLN TIMM21 MNAT1 ATP1B1 STRADB KLHDC1 DHRS7 RBM18 ZFP36 OLFM2 LAMB1 CUL5 ETFRF1 DDO ADCYAP1R1 CISD1 TCP11L2 BLOC1S2 ACADM UQCRB PDGFB ISCU ARK2N LMBRD1 NDUFAF4 PLXND1 UBR3 NUDT12 PKP2 NEXN KLHL24 CRBN EIF1AY PLEKHG2 ZNF615 GPR4 GKAP1 LDLR ESAM PPP1R3C CACNA2D1 PYROXD1 ADAMTS4 BGN CRYZ MIOS RRAS2 MMADHC SLC25A46 PFKM ATP6V1D HMGN3 NOTCH1 SCN7A COL4A2 MXRA5 TFRC ARL5A MYOZ2 MTM1 FOSB DZIP3 ACAN NDUFB5 S1PR3 GJA5 CD248 RABGGTB TARS3 COL6A2 OAS3 TDRD3 H2BC14 PM20D2 ACTA2 ABHD10 PLN DIPK2B HADHB SCN4B SLIT3 RHOB DCUN1D1 TRIM23 ATG14 HINT3 CHURC1 AOC3 PCMTD1 UBE3A TBX2 GATM FOLH1 CLIP1 KTN1 MYOM1 DKK2 ACTN1 USP25 RAB12 LACTB MTIF2 KAT2B ABCA10 NIPSNAP3B PTP4A1 EPAS1 RWDD2B TM6SF1 USP53 AIMP1 POPDC3 UBE2D1 ACVRL1 MSTN DNAJB4 HSD11B2 ID3 TATDN1 AASS MET SUCLA2 COL4A1 CCL3 TINAGL1 MSI2 SOX4 EDA2R PDGFRB NT5C3A NRDC GPER1 ANO1 COLGALT1 COXFA4L2 N4BP2L2 CPED1 UGP2 DLD SCP2 WWP1 CLIC2 DNAJC19 SLC2A12 TNIK GUF1 BNIP3 NOTCH3 THY1 JCHAIN CCNG1 ALDH1A1 ZBTB44 FLNA LMBRD2 MMP14 PIAS2 CUL2 AGL VASN MYO1C PTBP1 GBE1 EGR1 ACLY ZNF91 LYPLAL1 CTNNA3 RBL1 PXDN TCAIM H3C7 ENG OLFML2A GIN1 MOSPD1 PPP3CB KDR KPNA5 ABCB7 CASQ2 TNN CNKSR2 USO1 RAVER2 KIF21A CD4 CAB39 FBXO32 CDC37L1 PRKAA2 POLB CCDC91 CCL3L3 CEP20 ME1 TTC33 ACTN4 VDAC3 FSD1L SEMA5A PDE1B RPS6KA5 COPS2 H3C2 KGD4 PSMD12 HSF2 HBS1L FMO2 NADK2 TLN1 FKBP3 DTWD2 SPRY4 CAPZA2 AGTPBP1 IL18 ADAM12 DCAF6 LOXL2 ACTR6 ANGPTL1 PCM1 ASF1A KPNA4 SGCB DOCK6 SNCA COQ5 EPDR1 TAGLN FAT1 NID1 SLCO2A1 MYH9 RAB4A ELN BTBD1 AKTIP CPEB4 NECTIN2 EYA4 PTGR2 ACAT1 LRRK2 VAMP4 EBAG9 MAPDA NDUFB6 ITGBL1 ITGA5 P4HA1 ACTG2 MOCS2 SLMAP PPP1CB RFLNB TOB1 ZDHHC2 ARHGAP1 AKAP9 CREG1 TGFB1I1 AS3MT ZNF181 PPP1CC ADAMTS12 IBTK ACADSB ROBO4 TATDN3 GTPBP8 PLVAP WBP4 CADM2 NID2 KIRREL1 ABCA5 BARD1 COL1A1 BLTP3B CLK4 COL18A1 SESN1 CYCS LYRM7 COPS4 MYL9 SBDS TSPAN15 NPR1 CAMK2D CRIM1 ZNF106 ZNF25 CETP MCAM STRN3 PHTF2 DMD HTATSF1 ZNF680 PPP1R2 CFL2 TRMT1L PLA2G12A IFI6 ACOT13 ICE2 SAR1B HSDL2 SEMA3C PRDX3 CCDC43 SERPINH1 DEPTOR UBE2B H2BC3 GNPAT CYGB HSPA4L DIO2 DLL4 COX7C TMEM182 GOLGA4 NIPSNAP2 DNAJC21 VPS13A DBT RERGL TMEM65 ANPEP MPC1 ME2 OPA1 RPF2 ARHGEF17 LIPG DDIT4L GHITM MYO10 ASNSD1

Column: 13008_2020_69_MOESM2_ESM.docx-0-LncRNA_mRNA_ID
Caption: performed in triplicate. The expression levels of lncRNAs and mRNAs were quantified using the **2**  Additional file 2: Table S2. Primers used for qRT-PCR analysis of lncRNAs and mRNAs
Genes (12): LOXL2 RHOB COL4A2 MCAM KDR ACVRL1 PFKM CUL5 COL18A1 NOTCH3 AIMP1 THY1

Column: 13008_2020_Article_69.nxml--Gene_ID
Caption: have cis-regulated target genes. These lncRNAs and their target genes are shown in Table **6**  Twelve lncRNAs and their cis-regulated target genesRAB4ATATDN1DNAJC19FBXO32ACAT1CFL2CACNA2D1DMDCOL4A2MYH9PDGFRBTHY1
Genes (31): COL4A1 MMP14 UBE2B COL1A1 ACTA2 NDUFB5 LRRK2 CUL5 MYL9 NOTCH1 THY1 COL4A2 PPP1CB KDR BGN PDGFRB DLD ITGA5 COL6A2 ELN TLN1 COL18A1 ACTG2 PPP1CC ENG FLNA UBE2D1 ACADM CUL2 CYCS ACTN1

Column: 13008_2020_Article_69.nxml--Target_gene
Genes (12): COL4A2 RAB4A CFL2 DMD ACAT1 DNAJC19 MYH9 PDGFRB THY1 FBXO32 TATDN1 CACNA2D1
